Paper: PMC9812841
Gene lists read by software from the paper's tables and supplementary files (Rummagene). Names were converted to human gene symbols, whatever the organism studied; row order is not kept.

Column: MOL2-17-82-s005.xlsx-prog_matrix_hypoxia_t_stat-Supplementary_table_S6_List_of_hypoxia-related_genes_used_in_PROGENy_analysis
Caption: pathway, as calculated by progeny, are depicted in Fig. S5A, and listed in Table **S6**  Table S6. List of hypoxia‐related genes used in progeny analysis  Click here for additional data file
Genes (77): ADM, ALDOA, ALDOC, ANKRD37, ANKZF1, ARLN, BCKDK, BHLHE40, BNIP3, BNIP3L, C8orf58, CCNG2, CLK3, CRKL, DOLK, EFNA3, EGLN1, ENO1, ENO2, ERO1A, FAM162A, FBXO42, FLAD1, GAPDH, GBE1, GPI, GYS1, HILPDA, INSIG2, KDM3A, KDM4B, KDM4C, LDHA, MAPK7, MPI, MXI1, NARF, NCKIPSD, NDRG1, NGLY1, P4HA1, PDK1, PDK3, PFKFB3, PFKL, PFKP, PGAM1, PGK1, PGM1, PKM, PLOD1, POFUT4, POP4, PPP2R5B, QRSL1, RAB20, RBPJ, RIOK3, RLF, RNF24, RORA, SAP30, SEC61G, SLC25A36, SLC2A1, TMX2, VKORC1, WDR45B, WDR54, WSB1, YEATS2, ZBTB25, ZMPSTE24, ZNF160, ZNF292, ZNF395, ZNF654

Column: MOL2-17-82-s002.docx-0-gene_symbol
Caption: and/or del(11q22.3) – these were significantly more frequent in profile II (Fig. 4B, Table **S7**)  Table S7. List of variants detected by targeted NGS panel (LYNX)  Click here for additional data file
Genes (10): ATM, BIRC3, BRAF, KRAS, NFKBIE, NOTCH1, NRAS, RB1, RPS15, SF3B1

Column: MOL2-17-82-s007.docx-0-ARID1A
Caption: analyzed by FISH. To detect variants in 70 genes associated with lymphoid malignancies (Table **S3**)  Table S3. List of NGS panel target genes focused on lymphoid malignancies  Click here for additional data file
Genes (17): ASXL1, ATM, BIRC3, BRAF, BTG1, CARD11, CCND1, CD79A, CD79B, CDKN2A, CDKN2B, CHD2, CREBBP, CRLF2, CSF2RA, EBF1, EGR2

Column: MOL2-17-82-s007.docx-0-EP300
Genes (11): EPOR, ETV6, EZH2, FBXW7, FIGNL1, FLT3, FOXO1, H1-4, IL2RB, IL3RA, IL7R

Column: MOL2-17-82-s007.docx-0-KRAS
Genes (15): MEF2B, MGA, MYC, MYD88, NF1, NFKBIE, NOTCH1, NOTCH2, NRAS, P2RY8, PAG1, PAX5, PIM1, PTEN, PTPN11

Column: MOL2-17-82-s007.docx-0-POT1
Genes (14): RB1, RPS15, RUNX1, SAMHD1, SETD2, SF3B1, SH2B3, SHOX, TNFRSF14, TP53, TYK2, UBR5, XPO1, ZMYM3

Column: MOL2-17-82-s008.docx-0-Gene_symbol
Caption: a somatic mutation in MED12L, a MED12 paralog, was found in another patient (Table **S8**)  Table S8. List of validated somatic variants detected by whole‐exome sequencing  Click here for additional data file
Genes (86): AAK1, ALK, ALKBH2, ANKAR, ARHGEF40, ATP10B, C1orf56, CABP1, CHD2, CHKB, CLCA2, CNN2, CRP, DCAF1, DCN, DICER1, DNAH2, EPYC, ETV3, FCHSD1, FRYL, HGF, HMGN5, HMMR, HOXA3, IFT140, IGLL5, INSYN2A, KANK3, KDM7A, KIR3DL3, KLHL25, KRT18, LGR6, LOXL2, LRFN5, LRP1B, LRRC8D, MED12, MED12L, MMS22L, MRPS5, MT-CO3, MUC5AC, MYD88, MYH2, MYO9B, MYT1L, NFKBIE, NYNRIN, OR10K2, OR2A12, OR8U1, PAX4, PCDHA6, PCLO, PDE9A, PGM2L1, PID1, PKHD1L1, POLR2A, PRSS2, PTPN13, RBM39, RNF34, RP1L1, SALL1, SCARA3, SEC24A, SLC23A2, SLC23A3, SSTR1, TAS2R19, TBX21, TECPR1, TMC6, TNK2, TRIM64B, TRIM7, TTYH3, ULK4, WASF3, WDR27, XPO1, XPO4, YIPF6

Column: MOL2-17-82-s001.docx-0-Profile_I_I_IV_2
Caption: downregulated genes were identified in profile II and TP53‐mutated samples, respectively (Fig. 3A, Table **S4**)  Table S4. List of differentially expressed genes identified when untreated and doxorubicin‐treated conditions in paired samples within each experimental group were compared  Click here for additional data file
Genes (116): ACTA2, ADAMTS7, AEN, APOBEC3H, ASCC3, ASTN2, ATF3, BAIAP3, BAX, BBC3, CACFD1, CCL4, CD70, CD79A, CDC50A, CDKN1A, CEP57L1, CHI3L2, CITED2, CREM, CRIP2, DCP1B, DDB2, DDIT4, DRAM1, DUSP4, DUSP5, EDA2R, EFCAB5, EI24, FAS, FBXO22, FDXR, FHIT, FOSL2, FPGT-TNNI3K, GADD45A, GDF11, GLS2, H1-10, H2AC11, H2AC12, H2BC11, H2BC9, H3C13, H3C3, H4C2, H4C9, HAAO, HERC5, HSPG2, IER5, INAFM2, INKA2, INSM1, JSRP1, KCNH2, KCNN3, KCNQ1, KLK4, LACC1, LEPR, LILRA4, LRRC32, MDM2, MEI1, MGAT3, MPEG1, NBPF3, NDUFAF6, NDUFAF8, NR4A3, NUDT8, OAS1, OXER1, PCNA, PHLDA2, PHLDA3, PHPT1, PIGR, PLK2, PLXNB2, PRDM1, PTP4A1, RHOBTB2, RHPN1, RPS19, RPS27L, S100A4, SESN1, SESN2, SFTPB, SGK1, SIGLEC14, SULF2, SUSD3, TBXA2R, TIGAR, TMT1A, TNFRSF10B, TNFRSF10D, TNFRSF17, TNFSF9, TOP2A, TP53I3, TP53INP1, TRIAP1, TRIM22, TSPOAP1, TYMS, TYROBP, VSIR, VWCE, XPC, ZMAT3, ZNF853
